Gene lists read by software from the paper's tables and supplementary files (Rummagene). Names were converted to human gene symbols, whatever the organism studied; row order is not kept.

Genes (27): A2M ADAMTS13 C1R C1RL C1S C5 C6 C7 C8A CFB CFD CFH CFI CLU CXCL8 F11 IL10 IL13 IL15 PLG PROS1 PROZ SERPINA7 SERPIND1 SERPINF2 SERPING1 VTN
Column: 41380_2021_1197_MOESM1_ESM.docx-0-Gene_ID
Caption: breadth of data implicates dysregulation of the complement and coagulation pathways (see Supplementary Table **1**)  Supplementary material

Paper: PMC8256396
